Paper: PMC3246295
Gene lists read by software from the paper's tables and supplementary files (Rummagene). Names were converted to human gene symbols, whatever the organism studied; row order is not kept.

Column: AH2012-380635.nxml--Ligand
Caption: tyrosine phosphorylated following cytokine stimulation which enables interaction with a large number of partners. **Table 1**  Gabs are associated with multiple common hematopoietic receptors, RTK: receptor tyrosine kinaseFlt3LM-CSFSCFEPOG-CSFGM-CSFIL-6, LIFIL-15IL-2IL-3TPO
Genes (6): EPO, IL15, IL2, IL3, KITLG, TPO
